Paper: PMC4459993
Gene lists read by software from the paper's tables and supplementary files (Rummagene). Names were converted to human gene symbols, whatever the organism studied; row order is not kept.

Column: pone.0128422.s002.xls-TableS1-Unnamed_1
Caption: in the cilia out of 20 ciliated cells, we classified them as ciliary GPCRs (**S1 Table**)  GPCRs whose subcellular localizations were determined in NIH3T3 cells.Constructs expressing a FLAG- or mCherry-tagged full length GPCR under the control of the CAG promoter were generated. Each of these constructs was transfected into NIH3T3 cells. Ciliary localization was determined by immunofluorescent staining using the anti-FLAG or anti-mCherry antibody together with the anti-acetylated alpha-tubulin antibody to label the ciliary axoneme.(XLS)  Click here for additional data file
Genes (97): ACKR5, ADORA1, ADORA2B, ADRA1D, ADRA2B, ADRA2C, ADRB2, ADRB3, AGTR1, AGTR2, AVPR1A, AVPR2, BDKRB1, BDKRB2, CALCR, CCKBR, CCR1, CCR10, CCR2, CCR4, CCR5, CCR6, CCR7, CCR8, CCR9, CCRL2, CHRM1, CHRM3, CHRM4, CHRM5, CNR1, CNR2, CXCR3, CXCR4, CXCR6, DRD2, DRD3, EDNRA, EDNRB, F2R, F2RL1, F2RL2, FFAR1, FFAR2, FFAR3, FZD1, FZD10, FZD7, FZD8, FZD9, GABBR2, GALR3, GIPR, GLP1R, GNRHR, GPBAR1, GRM1, GRM2, GRM3, GRM4, HCRTR1, HRH3, HRH4, LPAR6, MC1R, MCHR1, MCHR2, MTNR1A, MTNR1B, NMUR1, NMUR2, NPFFR1, NPY1R, OPRD1, OPRK1, OPRM1, P2RY1, P2RY10, P2RY11, P2RY12, P2RY13, P2RY14, P2RY2, P2RY4, P2RY8, PRLHR, PROKR1, PROKR2, PTGER4, PTGFR, PTGIR, RHOD, SCTR, TRHR, VIPR1, VIPR2, XCR1
